Paper: PMC3080345
Gene lists read by software from the paper's tables and supplementary files (Rummagene). Names were converted to human gene symbols, whatever the organism studied; row order is not kept.

Column: 1471-2407-11-121.nxml--Gene_symbol
Caption: on tumor cell growth, microarray assay was performed to compare gene expression profiles in C**3**  Downregulated genes induced by latexin expression in human gastric cancer cells MGC803CGAFBXO2MCTP1BCHECRABP2DKK1TLR9KIAA1046PIR121SLPITNFAIP8JDP1KCNJ2P2RY6S100PPDGFRBLCCPRGC32KRT18
Genes (17): AMOTL2 BCHE CGA CRABP2 CYFIP2 DKK1 FBXO2 KCNJ2 KRT18 MCTP1 P2RY6 PDGFRB RGCC S100P SLPI TLR9 TNFAIP8
